Source: Rummagene, which extracts columns of genes from supplementary tables. Genes are given as human symbols even where the study used another organism, and not in the table's order.

Genes (216): ABCA1, ABCC11, ABCG1, ACKR2, ADAM10, ADAM17, ADAM9, ADGRB1, AGER, ALDH2, ALOX12, ALOX15, ALOX15B, ALOX5, ANG, ANO3, ANO4, ANO5, ANO6, ANO7, ANO9, ANXA1, ANXA2, APOE, ARHGEF33, ARNT, ATP2A1, ATPAF1, AXL, BCAR1, BCL2, BSG, C1QA, C1QB, C1QC, C1S, C3, CALR, CAMK2B, CASP1, CASP3, CASP7, CD14, CD24, CD274, CD300LF, CD36, CD47, CD5L, CEBPB, CH25H, CLU, CPT1A, CPT1B, CPT1C, CREB1, CRK, CX3CL1, CX3CR1, DNMT3A, DOCK1, DUSP5, DVL1, DYNLT1, EDIL3, EGLN3, ELANE, ELMO1, EPO, EPOR, FGL2, FN1, FPR2, FPR3, GABARAP, GAPDH, GAS6, GATA2, GPR101, GPR132, GPR18, GPR37, GULP1, HAVCR1, HAVCR2, HIF1A, HMGB1, ID3, IFNB1, IGF2R, IL10, IL1B, IL1RN, IL33, IL6, IL6R, IRF3, ITGAV, ITGB3, ITGB5, JAK2, KNG1, LGALS3, LGR6, LIPA, LRP1, MAP2K1, MAP2K2, MAPK1, MAPK3, MAPKAPK2, MBL2, MEGF10, MEGF11, MERTK, MFGE8, MPO, MSR1, MT-CO2, MTOR, NCF1, NFATC1, NFATC2, NFATC3, NFATC4, NFE2L2, NLRP3, NR1H2, NR1H3, NRF1, NRP2, NTN1, ODC1, P2RY12, P2RY2, P2RY6, PANX1, PBX1, PECAM1, PHACTR1, PLA2G15, PLA2G6, PLAUR, PLCG1, PLG, PLGRKT, PPARD, PPARG, PROS1, PTGER2, PTGER4, PTGS2, PTK2, PTPN11, PTPN6, QPCTL, RAB14, RAB17, RAB5A, RAB5B, RAB5C, RAB7A, RAB7B, RAC1, RHOA, RXRA, S1PR1, S1PR5, SCARB1, SCARF1, SERPINA1, SFTPD, SGK1, SIAH2, SIGLEC10, SIRPA, SIRPB2, SIRPG, SIRT1, SIRT6, SLC16A1, SLC2A1, SLC66A1, SPHK1, STAB1, STAB2, TGFB1, TGFB3, TGFBRAP1, TGM2, THBS1, TIMD4, TLR3, TLR9, TNF, TNFSF13B, TREM2, TYRO3, UBE2D3, UCP2, UQCRFS1, VPS11, VPS16, VPS18, VPS33A, VPS39, VPS41, VPS8, VTN, WDFY3, XKR4, XKR6, XKR7, XKR8, XKR9, XRCC4
Column: FSN3-13-e70883-s001.xlsx-Table_S3-Identify_genes_associated_with_Efferocytosis_and_Trogocytosis

Genes (24): C3, CCR7, CD274, CD47, CD80, CDH2, CTLA4, ERBB2, GULP1, HAVCR2, HLA-DRB1, HLA-G, IL6, KIR2DS4, KLRK1, LILRB1, NCR1, NRP1, PDCD1, PDCD1LG2, PODXL, SIRPA, TNFRSF9, TNFSF9
Column: FSN3-13-e70883-s001.xlsx-Table_S3-Unnamed_3

Genes (111): ADAM10, ADAM17, ADAM9, AGER, ALDH2, ALOX15B, ANG, ANXA1, ANXA2, APOE, AXL, BCL2, BSG, C1S, C3, CALR, CASP3, CD14, CD274, CD300LF, CD36, CD47, CD5L, CEBPB, CLU, CPT1B, CX3CL1, DYNLT1, EDIL3, ELANE, ELMO1, EPO, EPOR, FGL2, FN1, GABARAP, GAPDH, GAS6, GPR101, GULP1, HAVCR1, HAVCR2, HIF1A, HMGB1, IFNB1, IGF2R, IL10, IL1B, IL1RN, IL6, IL6R, IRF3, ITGB5, KNG1, LGALS3, LRP1, MAP2K1, MAP2K2, MAPK1, MAPK3, MAPKAPK2, MBL2, MEGF10, MFGE8, MPO, MSR1, NCF1, NFATC1, NFATC4, NR1H2, NRP2, NTN1, ODC1, PECAM1, PLAUR, PLCG1, PLG, PROS1, PTGS2, PTK2, PTPN11, PTPN6, QPCTL, RAB14, RAB17, RAB5A, RAB5B, RAB5C, RAB7B, RHOA, SCARF1, SERPINA1, SFTPD, SIRPA, SIRPB2, SIRPG, STAB1, STAB2, TGFB1, TGFB3, TGM2, THBS1, TIMD4, TLR3, TNF, TNFSF13B, TREM2, TYRO3, UBE2D3, VTN, XRCC4
Column: FSN3-13-e70883-s001.xlsx-Table_S5A-Unnamed_10

Genes (19): C3, CD274, CD47, CD80, CDH2, ERBB2, GULP1, HAVCR2, IL6, KIR2DS4, KLRK1, LILRB1, NCR1, NRP1, PDCD1, PDCD1LG2, SIRPA, TNFRSF9, TNFSF9
Column: FSN3-13-e70883-s001.xlsx-Table_S5B-Unnamed_10

Genes (111): ADAM10, ADAM17, AGER, ALDH2, ANG, ANXA1, ANXA2, APOE, AXL, BSG, C1S, C3, CALR, CASP3, CD14, CD274, CD300LF, CD36, CD47, CD5L, CD80, CDH2, CEBPB, CLU, CPT1B, CX3CL1, DYNLT1, EDIL3, ELANE, ELMO1, EPO, EPOR, ERBB2, FGL2, FN1, GABARAP, GAS6, GPR101, GULP1, HAVCR1, HAVCR2, HIF1A, HMGB1, IFNB1, IGF2R, IL1B, IL1RN, IL6R, IRF3, ITGB5, KIR2DS4, KLRK1, KNG1, LGALS3, LILRB1, LRP1, MAP2K1, MAP2K2, MAPK3, MAPKAPK2, MBL2, MEGF10, MFGE8, MPO, MSR1, NCF1, NCR1, NFATC1, NFATC4, NR1H2, NRP1, NRP2, NTN1, ODC1, PDCD1, PDCD1LG2, PECAM1, PLAUR, PLCG1, PLG, PROS1, PTGS2, QPCTL, RAB14, RAB17, RAB5A, RAB5B, RAB5C, RHOA, SCARF1, SERPINA1, SFTPD, SIRPA, SIRPB2, SIRPG, STAB1, STAB2, TGFB1, TGFB3, TGM2, THBS1, TIMD4, TLR3, TNF, TNFRSF9, TNFSF13B, TREM2, TYRO3, UBE2D3, VTN, XRCC4
Column: FSN3-13-e70883-s001.xlsx-Table_S7-Unnamed_1

Genes (13): ANXA2, APOE, AXL, C3, CD274, ELANE, EPOR, FGL2, HAVCR2, NRP2, RAB14, SFTPD, TGFB3
Column: FSN3-13-e70883-s001.xlsx-Table_S8-Unnamed_1

Paper: PMC12395182
